Gene lists read by software from the paper's tables and supplementary files (Rummagene). Names were converted to human gene symbols, whatever the organism studied; row order is not kept.

Genes (5): ABCB1, SLCO1B1, CYP3A5, CYP3A4, ABCG2
Column: pharmaceuticals-18-00996.nxml-Table_5-Gene

Paper: PMC12299598
